Paper: PMC4747219 (part 1 of 2)
Source: Rummagene, which extracts columns of genes from supplementary tables. Genes are given as human symbols even where the study used another organism, and not in the table's order.

Column: oncotarget-06-42197-s003.xlsx-S1A-Unnamed_3
Caption: by at least one high-quality Affymetrix U133A&B probe set presented in the USAGP database (**Supplementary file 1: Table S1A**)
Genes (658): KIAA1328, TIPE2, NR2C2, TAF5, PSMC3IP, CPT2, AP1G2, BAIAP2, DOLK, LRRC56, NPRL3, NUP88, TMEM97, TMT1B, FLII, VRK2, RPAIN, CENPO, POM121C, TAX1BP3, ATP1B1, PLK1, KIF7, MPDU1, MKRN2, MSH3, UCN, S100PBP, CNP, BUD31, EMILIN3, DEDD, MRM3, PPP2R5D, LENG1, HACL2, LRRC41, CEPT1, DNAJC11, ZNF721, SAC3D1, SLC7A6, LCORL, MED31, ZNHIT3, IPO4, ERCC1, PSKH1, SUPT7L, CYB561D2, MTG1, COX11, CASKIN2, DHPS, SLC26A1, YARS1, SPOUT1, DCAF13, PRR3, ARPC4, EMC9, TASOR, PPIB, UNC5A, MRPL19, TMEM94, FGF2, PRSS54, ILK, TFIP11, MAFK, CHRNE, FANCL, NPRL2, TOMM40L, ARHGAP45, PLSCR3, JTB, NTAN1, DENND1C, MEA1, SHMT1, MRPS25, PHAF1, TNFRSF10B, FZR1, TRAP1, SNN, LPIN3, IRF3, B3GAT2, GLI1, SLC25A26, SLC22A7, ATP6V0A4, PLOD3, ATG9B, DALRD3, NCAPG, PPP2R5B, DUS4L, CCAR2, GTPBP2, PIAS3, MTERF4, ADCK5, DHFR, CHTOP, FUZ, JMJD8, TOX4, CABP7, RAB5IF, HCN3, POLR2J, SGTB, SPG11, ARAF, TMEM243, STAT6, NAALADL1, SMCR8, DOK4, APAF1, M6PR, TKFC, TMC6, PHC1, ANXA9, DMTF1, TRAPPC13, CLSTN1, EGFL8, NDUFC2, DLEC1, FBXO2, LLGL1, MUS81, CZIB, AIMP2, SNX22, IRAG2, CCPG1, SNED1, MAPK7, ELP5, TRMT2A, DNALI1, DDX31, RUSF1, NR1I3, RLIG1, SIK2, WDR55, MPG, GRAP, RER1, SPAG17, NAB2, KMO, ZNF276, VPS9D1, SUPT20H, NOS3, THAP3, EIF1AD, ATRAID, KAT5, TFB1M, POLR1G, PUSL1, SLC15A3, RBBP4, THTPA, LRWD1, PRG4, EME1, ACOT8, STAB1, ATG4D, DTX4, HDGFL2, ZNF511, MMACHC, NUDT17, TMEM259, ELL3, GPHA2, NCR3, PIGG, ARG2, IMMP1L, CCDC78, ANKS1B, FIBP, ORAI2, BCL9L, GTF3C4, DDX28, SPRN, HYI, CCDC107, RBL2, TOMM70, LRIG1, ZYX, NDUFA2, DCAF1, RFXANK, VCF1, C1orf56, SRR, SFI1, MROH8, NPR2, AIFM2, RNF113A, TEAD2, CEP290, SIAE, CENPU, PISD, SPTAN1, CTSA, MYO19, TRPC4AP, ACAT2, POLR2C, PRDX1, PSME1, BAIAP3, MRPS7, SOX15, LRRC59, SLC25A35, SIRT3, SRRD, MCM7, METTL3, CDC23, LMTK1, GNL2, RPF1, DNAJC2, TATDN1, EXOSC9, RHOBTB2, TSR3, SMAP1, POLR2B, FAN1, NUDT5, ATP2A1, FBXO44, LSMEM2, ENDOG, ANKRD6, CXCR5, COXFA4L2, PYROXD1, DNAJC14, DEAF1, C11orf16, HEXB, GBA2, AKTIP, ESS2, FDXACB1, FBXO11, ZDHHC12, DDB1, POMT1, MLX, HPCA, SHMT2, ZNF646, APC2, PKLR, AUP1, TMOD1, FBXO8, DDX17, BCCIP, CTSW, WDR83, DZIP1, INO80E, UNKL, TPR, RGPD1, ACTN4, TNK1, CLDN7, POGLUT2, OPN3, DNASE1L1, ATP5MK, TCTN1, TELO2, SPTBN5, FTH1, ITGA7, TUBB4B, GLOD4, TRPT1, LIMD2, ANGPTL6, CPSF1, RNASEH2C, TRAF3IP3, TMCO6, SNX21, EPB41, BIN3, TMEM200B, PIK3CD, DNASE1, SSB, SLA2, TSLIG3C, REXO4, PDSS1, KDELR3, PLPP1, FYRD1, LST1, MIF4GD, SLC5A6, MRPS18C, C1QBP, SPCS1, SDHC, RAVER2, POLR2E, TMEM80, POLR2I, SLC25A40, SLX1A, CAST, CGREF1, CRNKL1, PPIL2, KRR1, TIAM2, COPG2, TUBGCP2, ROMO1, GMPPB, XRRA1, BECN1, ITPKC, ACIN1, ARHGEF39, WDR77, CFAP61, LYSMD1, RAF1, TSTD2, EIF2AK1, INTS11, CEP68, DNAI7, LMNTD2, NR2C2AP, TMEM63A, CNOT3, TMEM140, METTL5, C1orf74, GRIN3B, TTI2, CAPN12, TRIM54, SLC4A1AP, TMEM54, GARIN5A, DNAJC7, CP, TAF1C, GON7, MACROH2A2, SQSTM1, B4GALNT1, TMC8, CACNA1H, LRP3, TRMT112, CFAP126, CREB3, DIS3, CFAP263, TLDC2, TSSK2, PPP1CA, HVCN1, BANF1, CD37, IFRD2, TNFAIP1, POLH, EPHX1, MED11, DNAJC24, PHYHIPL, CD72, NFS1, PMCH, PHOX2A, SCYL3, EFEMP2, ZSCAN21, DUS2, UBAP1, CCNE2, BRF2, LRP2BP, ERAP1, UQCC3, SLC5A10, CFAP68, ACTMAP, ECI2, GLT8D1, PURG, NUDT6, PMPCB, E2F5, SYNC, PAQR4, MSH6, TMEM132A, CREB3L4, B3GNT9, SNX25, RAB1A, PLGLB1, TICRR, MEST, STUB1, TOM1L1, TXNDC17, CDC123, JMJD7-PLA2G4B, RNF39, C19orf73, PARPBP, MAP3K3, RFC4, ABHD1, AP4M1, GCFC2, EVA1B, TPSG1, CXCL16, SAMHD1, SYDE1, DND1, AKIP1, PHF10, SHFL, RANGRF, UCK1, SYN1, SLC7A6OS, HPS3, SZT2, KHK, SLC7A10, CCDC66, PEX10, IFT140, RHOQ, FAM13C, NME7, AGPAT1, TRMT13, PIGH, RAD9A, RNF123, COMT, PTGDR2, PKMYT1, MTMR10, DBF4, RPN2, NIT1, C6orf120, SDR39U1, PTCD1, GNPAT, ATP5PB, HAS3, MYH7B, CDC42SE1, PDIA3, RMC1, RPL35, ORMDL2, RIC8A, CLDN10, VTI1B, TSR1, ADGRA2, LYRM2, WRN, TPGS2, MRNIP, PPP1R11, TSPAN31, ANTKMT, SLC3A1, ERN2, ZNHIT1, RBM15B, TBCB, SPAG8, STKLD1, KHNYN, MNMIP1, BORA, CCNA2, NKAPD1, RASGRP4, PIGF, NPC1, EMC4, MINK1, PDXDC1, GFM2, IFT20, DNAAF1, TADA3, ALKBH4, C19orf25, RAD54L, ARRDC1, SNAPC5, BIVM, LIN7B, RECQL, CHTF8, CEP44, RNF169, DYNC2I2, COG5, DRAM2, TYW5, PREPL, RBIS, NT5DC2, P2RY11, ESRRA, PREB, GPSM2, TCFL5, KRI1, MTREX, REC8, RABEP2, PKN3, DGCR8, CHTF18, EXOSC8, JAK1, ARHGAP9, WDR38, YPEL1, SLC5A2, PLEKHH1, WDR6, INPPL1, SGSM3, BCL2L12, ACAA1, CLCC1, TESK1, NEURL2, NDUFA1, KIF24, AP2A1, TMEM184A, PLIN4, CTNS, COL9A3, LRRC39, ABRAXAS1, BEST1, IGFBP7, SARM1, KRT10, S100A13, SLC12A6, EPHA1, MAK16, HTRA2, EIF4A2, GNPTG, ANKRD52, DDIT3, NSG1, C14orf119, CDK4, KIF20A, CTRL, FERMT3, TCP1, MFAP4, POLDIP2, MRTFA, IDUA, EIF3J, FSAF1, MAP2K1, CCDC86, INTS8, DHX32, TIMM8B, THRSP, UBR7, TXNRD2, MFSD12, PRIMPOL, SLC25A32, SLC46A1, NUP188, ZMAT5, TXNDC11, EMC10, CRB3, RNF139, HK3, MPEG1, SLC39A5, STX18, LNP1, TAF10, CNTD1, WDR3, DOC2A, ADCY3, COG1, CIMIP2A, GLIPR1, CRIP3, PIGB, EIF3G, ZNF3, TMEM213, FIRRM, PPP2R1B, PRSS53, CYREN, ABI1, BOLA2, MINDY1, GNG13, GNL1, GNG5

Column: oncotarget-06-42197-s003.xlsx-S1B-Unnamed_3
Caption: by at least one high-quality Affymetrix U133A&B probe set presented in the USAGP database (**Supplementary file 1: Table S1A**)
Genes (92): SHMT1, ACAT2, AIMP2, PPIL2, WDR77, NPRL2, KRT10, EMC10, SPTBN5, ABRAXAS1, JMJD7-PLA2G4B, DBF4, INTS11, BUD31, TOX4, RBM15B, LRRC59, PUSL1, ATP1B1, MRPS7, EME1, NKAPD1, RAF1, GLOD4, CPSF1, JMJD8, EIF3J, SSB, SPCS1, COG5, GNG5, FBXO8, SMCR8, TADA3, NPC1, MSH6, DOK4, PIGF, CEP68, GCFC2, STUB1, VCF1, ABI1, MRPS25, PSMC3IP, SPG11, PHF10, ANTKMT, TOM1L1, ESRRA, RECQL, HTRA2, POGLUT2, FBXO11, TIMM8B, METTL3, CCNE2, KMO, CCPG1, POLR2C, PEX10, RAB1A, ADCK5, GNPAT, SLC4A1AP, PIGG, MLX, POLR2I, MRPL19, TBCB, ANXA9, CTNS, BORA, CDC123, PIGB, TMEM94, IFT20, BOLA2, WDR55, SUPT7L, DCAF1, SLC25A32, DHX32, RER1, TNFAIP1, RFXANK, RNF139, MAK16, ITPKC, COX11, EXOSC8, TAX1BP3

Column: oncotarget-06-42197-s003.xlsx-S1B-Unnamed_4
Caption: by at least one high-quality Affymetrix U133A&B probe set presented in the USAGP database (**Supplementary file 1: Table S1A**)
Genes (93): PUSL1, RHOQ, CEP68, RBM15B, COX11, TBCB, CTNS, TIMM8B, EIF2AK1, INTS11, ARPC4, BIVM, DCAF13, RER1, RMC1, TATDN1, SULT1A4, CPSF1, FSAF1, PIGB, POLR2I, TTI2, JMJD8, GCFC2, MINDY1, RPF1, GLT8D1, GARIN5A, CEP44, INTS8, YPEL1, MSH6, NUDT5, SLX1A, DCAF1, FBXO11, PEX10, ACTMAP, PYROXD1, MIF4GD, PDSS1, NR2C2AP, SMCR8, SPG11, METTL5, NME7, UQCC3, C6orf120, ATP5PB, MRM3, TAX1BP3, AUP1, EIF3J, PTCD1, NKAPD1, MKRN2, ARRDC1, DND1, NR2C2, CASKIN2, DIS3, MLX, COG1, SUPT7L, STUB1, PSMC3IP, CYB561D2, SLC25A40, DUS4L, CCDC78, TOX4, RAB1A, SPTBN5, BCCIP, DOK4, SHMT1, MRPS18C, SLC4A1AP, EME1, ADCK5, SUPT20H, JMJD7-PLA2G4B, POLDIP2, TOM1L1, OPN3, POLR2C, PIGG, METTL3, MRPL19, CCPG1, TRMT112, TCP1, TMEM97

Column: oncotarget-06-42197-s003.xlsx-S1C-Unnamed_1
Caption: by at least one high-quality Affymetrix U133A&B probe set presented in the USAGP database (**Supplementary file 1: Table S1A**)
Genes (71): MLX, SPG11, NPC1, MRPS25, TADA3, DBF4, CEP68, POLR2I, WDR77, ATP1B1, EMC10, PPIL2, GNPAT, ANXA9, CCNE2, GCFC2, SSB, TNFAIP1, MSH6, ACAT2, BORA, SPTBN5, CDC123, ZNF721, SMCR8, JMJD8, SLC25A32, WDR55, HTRA2, IFT20, GNG5, VCF1, RECQL, LRRC59, PHF10, SLC4A1AP, NKAPD1, CPSF1, TOM1L1, DHX32, PIGB, BUD31, RAF1, ANTKMT, RNF139, ABRAXAS1, FBXO8, GLOD4, RFXANK, ITPKC, MAK16, KMO, KRT10, ESRRA, EXOSC8, PUSL1, ABI1, AIMP2, BOLA2, SPCS1, DOK4, MRPS7, TMEM94, NPRL2, RER1, DCAF1, TOX4, POGLUT2, COG5, TAX1BP3, PIGF

Column: oncotarget-06-42197-s003.xlsx-S1C-Unnamed_2
Caption: by at least one high-quality Affymetrix U133A&B probe set presented in the USAGP database (**Supplementary file 1: Table S1A**)
Genes (72): SHMT1, UQCC3, TCP1, EIF3J, MIF4GD, PDSS1, TRMT112, PEX10, TATDN1, NR2C2, RPF1, CCPG1, SLX1A, NME7, MRM3, TIMM8B, RBM15B, DND1, DIS3, FSAF1, RMC1, TBCB, ATP5PB, OPN3, NR2C2AP, AUP1, MKRN2, ACTMAP, METTL5, CASKIN2, SUPT20H, CYB561D2, PYROXD1, INTS11, RHOQ, BCCIP, TMEM97, C6orf120, SLC25A40, PTCD1, YPEL1, MINDY1, GARIN5A, POLR2C, BIVM, TTI2, DCAF13, COX11, RAB1A, STUB1, EME1, CEP44, GLT8D1, MRPL19, JMJD7-PLA2G4B, NUDT5, CCDC78, INTS8, CTNS, POLDIP2, COG1, MRPS18C, DUS4L, ADCK5, METTL3, ARPC4, SUPT7L, ARRDC1, FBXO11, PIGG, EIF2AK1, PSMC3IP

Column: oncotarget-06-42197-s003.xlsx-S3A-Unnamed_1
Caption: by at least one high-quality Affymetrix U133A&B probe set presented in the USAGP database (**Supplementary file 1: Table S1A**)
Genes (143): FGD5, KCNK12, ADCK5, WDR27, COQ8B, ATP1B1, RAB27A, COG1, FH, TRIM67, COASY, POLR2I, EXOSC8, LAT, PLA2G4B, MANF, DNASE2B, CEP68, PMS2, INTS5, RFXANK, PDSS1, MLX, SLC25A32, CTDSPL2, ANTKMT, DHTKD1, ANXA9, RPF1, MKRN2, PRKAR2B, TOP3A, SSTR2, SLC52A2, PDAP1, GEMIN4, ITPKC, GLT8D1, KIF2B, MRPS7, RHOQ, NKAPD1, CTNS, PIH1D2, STUB1, SHPK, BORA, HELQ, RAB2B, UROS, MRPL27, APBB1IP, BCCIP, DPY19L4, TEX30, RMC1, TMEM97, KMO, INTS8, EME1, WDR55, PUSL1, RHBDL1, RIOK3, TOX4, SSB, RER1, FSAF1, TSEN2, POLR2C, SMCR8, RUNDC3B, NLK, PBRM1, ZMYND19, SLC25A40, RNF139, ZNF141, AIMP2, NUP85, WDR77, MZT1, SLC1A4, GARIN5A, PIGB, TMEM161A, GRB2, TMEM94, WDR62, GLOD4, TOM1L1, NUDT5, LYRM9, IK, MRPS18C, KRT10, BOLA2, METRN, MSH6, POGLUT2, ALG5, DPT, ZNF721, KLHL23, AUP1, WTAP, SUPT7L, PPIL2, FBXO8, ARRDC1, TNFAIP1, ACAT2, ZMYND10, TYW2, OVGP1, ZNF512, EIF3J, MORN1, CTHRC1, ACAP3, ESRRA, SLCO1A2, RBM15B, DQX1, COG5, TADA3, SDF2L1, MAK16, KRT27, CAMK1, MAPKBP1, EPAS1, PYROXD1, NR2C2, KCNK4, CERS2, COQ9, EVA1A, BUD31, POFUT3, C6orf120, MYBPC2, NPRL2

Column: oncotarget-06-42197-s003.xlsx-S3A-Unnamed_7
Caption: by at least one high-quality Affymetrix U133A&B probe set presented in the USAGP database (**Supplementary file 1: Table S1A**)
Genes (143): TMEM115, MRM3, UBR3, CPSF1, RAB1A, SLC39A4, JMJD8, CCNE2, CCPG1, SPTBN5, CASKIN2, ANKRD26, PIGF, SHMT1, BIVM, HAGHL, RETREG3, B2M, CPSF4, TIMM22, ERCC5, ACTMAP, SUPT20H, FOXN2, SNRPA, BLZF1, EMC6, DND1, MINDY1, NCAN, FBXO11, NR2C2AP, RIMS2, SLC4A1AP, TTI2, EHD4, EIF2AK1, DCAF1, HARS1, C1orf162, GCFC2, UQCC3, UBXN1, LRRC59, SLC25A19, KLF5, BCAP29, STXBP4, PTCD1, TTLL3, HPGD, JOSD2, DYNLT2, TAX1BP3, ABI1, SSX2IP, SLX1A, TRMT112, ANKRD29, LRRTM4, RBSN, CYB561D2, CPTP, SALL2, NEK4, ACSF2, CDC123, PRUNE1, POLDIP2, DIS3, EXOC8, EXO1, CDC42EP4, IFT20, SPCS1, PHF10, DBF4, DUS4L, EVPLL, TMEM40, USP42, MRPL18, SDHD, MRPL33, MAPK1, ABRAXAS1, MIF4GD, ARPC4, TATDN1, PRDX5, DHX32, ATP5PB, VCF1, RECQL, ACTR2, DNAAF4, KRT12, CRIPT, POSTN, CCDC102A, EHMT1, GNG5, METTL5, CD2BP2, YPEL1, GNPAT, NME7, HTRA2, PDE6B, METTL3, EMC10, CEP44, TBCB, SEMA4F, NDUFB9, INTS11, PIGG, SPG11, TSEN54, FANK1, ADAM22, COX11, PEX10, PLCH2, GOLT1B, CAMK1D, CAPNS1, WDR24, DOK4, PSMC3IP, OPN3, TCP1, DCAF13, VMA12, TIMM8B, RNF122, TP53INP1, RAD54L2, RAF1, NPC1, CCDC78, SEBOX, MRPS25

Column: oncotarget-06-42197-s003.xlsx-S3B-Unnamed_1
Caption: by at least one high-quality Affymetrix U133A&B probe set presented in the USAGP database (**Supplementary file 1: Table S1A**)
Genes (143): CASKIN2, OPN3, TNFAIP1, UQCC3, WDR77, CTNS, CCDC78, KRT10, TMEM94, SMCR8, ANXA9, PIGF, GARIN5A, DOK4, INTS8, MRPL19, ABI1, ATP5PB, PUSL1, MRPS7, TOX4, FSAF1, LRRC59, C6orf120, RPF1, POLDIP2, DCAF1, FBXO8, BUD31, SPG11, DBF4, JMJD8, SPTBN5, INTS11, PEX10, TADA3, PPIL2, SSB, GLOD4, CCPG1, BOLA2, KMO, POLR2I, NR2C2AP, SHMT1, SUPT7L, ITPKC, BCCIP, PSMC3IP, ZNF721, CYB561D2, NUDT5, CDC123, TCP1, MSH6, GNPAT, ACAT2, STUB1, CEP68, SLC25A40, GNG5, FBXO11, DUS4L, NPRL2, MRPS18C, DCAF13, ARPC4, METTL3, NPC1, NKAPD1, POLR2C, METTL5, SLX1A, ABRAXAS1, AIMP2, MLX, TOM1L1, IFT20, PIGB, BORA, MKRN2, ADCK5, RBM15B, ACTMAP, TRMT112, MIF4GD, EME1, RER1, MRM3, BIVM, NME7, TIMM8B, SPCS1, MRPS25, CEP44, SUPT20H, VCF1, SLC25A32, GLT8D1, DND1, TATDN1, EIF3J, RFXANK, TBCB, GCFC2, NR2C2, EMC10, TAX1BP3, ARRDC1, PHF10, RNF139, PIGG, COX11, TTI2, DIS3, TMEM97, RECQL, DHX32, COG1, POGLUT2, HTRA2, CPSF1, COG5, SLC4A1AP, MAK16, EXOSC8, RMC1, RHOQ, PYROXD1, PLA2G4B, WDR55, MINDY1, PTCD1, PDSS1, RAB1A, ATP1B1, ANTKMT, YPEL1, CCNE2, AUP1, EIF2AK1, RAF1, ESRRA

Column: oncotarget-06-42197-s003.xlsx-S3B-Unnamed_5
Caption: by at least one high-quality Affymetrix U133A&B probe set presented in the USAGP database (**Supplementary file 1: Table S1A**)
Genes (106): MKRN2, NPRL2, PYROXD1, SLC25A32, BORA, TOX4, TIMM8B, TADA3, RBM15B, KMO, C6orf120, TMEM97, GLT8D1, ANXA9, SUPT20H, ESRRA, PLA2G4B, ITPKC, TMEM94, ACTMAP, CCNE2, GNG5, ACAT2, INTS8, PIGF, SSB, TOM1L1, PSMC3IP, METTL3, CTNS, DCAF13, POLR2I, POLDIP2, PIGG, CEP68, PTCD1, RHOQ, WDR77, METTL5, BUD31, TBCB, TCP1, WDR55, TRMT112, RECQL, SLC25A40, ABI1, DUS4L, MSH6, PIGB, NKAPD1, RAF1, ARPC4, RMC1, BCCIP, DCAF1, ATP5PB, IFT20, CYB561D2, CCPG1, DBF4, HTRA2, FBXO11, ZNF721, EIF2AK1, YPEL1, SPG11, PHF10, PEX10, DND1, DIS3, MAK16, DHX32, SLX1B, POLR2C, AIMP2, MINDY1, COG5, AUP1, EIF3J, MRM3, MLX, EXOSC8, CASKIN2, TAX1BP3, PDSS1, SLC4A1AP, ATP1B1, PPIL2, TNFAIP1, COX11, NPC1, BOLA2, RAB1A, TTI2, RER1, OPN3, SUPT7L, GLOD4, DOK4, SPTBN5, GCFC2, NME7, MRPL19, SPCS1, RPF1

Column: oncotarget-06-42197-s003.xlsx-S3B-Unnamed_9
Caption: by at least one high-quality Affymetrix U133A&B probe set presented in the USAGP database (**Supplementary file 1: Table S1A**)
Genes (144): PIH1D2, JOSD2, SDF2L1, RUNDC3B, HARS1, WDR62, CTHRC1, CPTP, SDHD, MYBPC2, NUP85, GEMIN4, TSEN2, KCNK12, DPT, TYW2, DYNLT2, KIF2B, BCAP29, NCAN, CRIPT, TP53INP1, RAB2B, TEX30, MAPK1, BLZF1, MRPL33, RNF122, MANF, ZMYND19, ANKRD29, EMC6, INTS5, COASY, TOP3A, MAPKBP1, HPGD, APBB1IP, WDR24, SEBOX, CTDSPL2, UBR3, CCDC102A, KCNK4, METRN, NDUFB9, DPY19L4, SLCO1A2, LYRM9, TTLL3, RIMS2, RBSN, CD2BP2, COQ9, HAGHL, PDE6B, FOXN2, SLC39A4, UROS, COQ8B, TRIM67, WDR27, B2M, KLHL23, CERS2, MORN1, USP42, MZT1, SSTR2, SALL2, IK, CAMK1D, EHD4, SEMA4F, UBXN1, FANK1, SLC52A2, ANKRD26, MRPL27, PRKAR2B, SLC1A4, RAB27A, PLCH2, RAD54L2, DQX1, ACTR2, GRB2, ERCC5, DHTKD1, PDAP1, SSX2IP, OVGP1, SNRPA, KRT27, EVPLL, PBRM1, LAT, EXOC8, RETREG3, TSEN54, WTAP, FGD5, TIMM22, EPAS1, TMEM115, POFUT3, TMEM40, LRRTM4, MRPL18, CPSF4, CAMK1, FH, PMS2, ALG5, C1orf162, PRDX5, EVA1A, KLF5, RHBDL1, ACAP3, RIOK3, SHPK, STXBP4, KRT12, ACSF2, CAPNS1, NEK4, TMEM161A, DNASE2B, ZMYND10, POSTN, VMA12, ADAM22, GOLT1B, ZNF512, EXO1, EHMT1, HELQ, ZNF141, DNAAF4, PRUNE1, NLK, SLC25A19, CDC42EP4

Column: oncotarget-06-42197-s003.xlsx-S3C-Unnamed_1
Caption: by at least one high-quality Affymetrix U133A&B probe set presented in the USAGP database (**Supplementary file 1: Table S1A**)
Genes (51): COQ8A, MIS12, SEMA4F, CHRD, ZDHHC5, MCRIP2, PHAX, MRPL33, TIGD5, HEBP2, PLEKHA8, RAC3, LYRM7, NUDT1, ABHD13, TMEM106C, ATP6V1A, XYLT2, HAUS1, IARS2, TUBB, AGAP3, NDUFS6, MT1H, THOP1, WNT16, RNASEH2A, WDR70, PHF11, PKP3, TBP, RDH10, DNAJC3, H3C10, GET3, FMNL2, RCCD1, ATF4, STX17, NCAPH2, PEX14, USP35, LMTK2, MRPL41, GZF1, SIRT1, CEBPG, SSNA1, PPDPF, CARD19, DEF8

Column: oncotarget-06-42197-s003.xlsx-S3C-Unnamed_6
Caption: by at least one high-quality Affymetrix U133A&B probe set presented in the USAGP database (**Supplementary file 1: Table S1A**)
Genes (50): TRIR, ALDH7A1, RPS19BP1, COL2A1, HERC4, H2AC14, PEPD, MED19, MRPL36, MRPL27, FKBP14, DFFA, GAB2, M1AP, PRPF40A, PSMB1, ATP5F1A, PYCR3, DERL2, NAA50, MT1G, SGTA, RPL7, CDC42BPA, NAPB, METTL26, SNX8, FAM3C, THPO, ERP44, SIGIRR, TPRN, LMF2, RBKS, HINT1, DCXR, NHSL1, PRC1, TMUB1, TECPR1, FLOT1, BPNT1, PRDX2, NINJ1, PTK6, NUP155, RCBTB1, PNPLA7, UGGT2, LIG4

Column: oncotarget-06-42197-s003.xlsx-S4A-Unnamed_3
Caption: by at least one high-quality Affymetrix U133A&B probe set presented in the USAGP database (**Supplementary file 1: Table S1A**)
Genes (283): BUD31, TMEM115, RAB1A, SMCR8, CDC123, COG5, KRT10, UROS, TOX4, NR2C2, PMS2, NR2C2AP, FOXN2, SPCS1, CAMK1, RMC1, NCAN, SEMA4F, SUPT20H, KRT12, CEP44, METTL3, DUS4L, WDR64, DCAF13, SLC25A40, MAK16, EXOSC8, IK, FBXO11, LYRM9, TEX30, CCNE2, EVA1A, EMC10, ZNF721, UBXN1, CEP68, MAPKBP1, TOP3A, CCPG1, KLF5, PEX10, UBR3, ANTKMT, NDUFB9, MLX, NUP85, KRT27, RFXANK, ACTMAP, MRPS25, SLC25A32, NKAPD1, JMJD8, TSEN54, RAF1, TYW2, RUNDC3B, MAPK1, MZT1, DPY19L4, PRKAR2B, CAMK1D, EME1, SPG11, EHD4, CPSF4, RBSN, LRRTM4, PUSL1, GARIN5A, C6orf120, VMA12, MORN1, YPEL1, METRN, PYROXD1, GNG5, BIVM, MRPL33, TBCB, SLC25A19, PSMC3IP, ACSF2, BLZF1, ESRRA, METTL5, TP53INP1, PLCH2, CDC42EP4, LRRC59, LAT, PNLDC1, HPGD, ABRAXAS1, TNFAIP1, TSEN2, ZNF512, GNPAT, SHPK, MKRN2, INTS8, TMEM94, BOLA2, RER1, SEBOX, ANKRD29, SLC4A1AP, FBXO8, SALL2, CYB561D2, ALG5, APBB1IP, BCCIP, RHOQ, RBM15B, SSX2IP, MIF4GD, TMEM97, POLR2I, NEK4, HTRA2, GRB2, MRPL19, TMEM40, CASKIN2, ADAM22, AUP1, SSB, AIMP2, FGD5, SLC52A2, RNF139, RETREG3, USP42, EIF3J, POGLUT2, PDSS1, ZMYND10, SLX1A, KLHL23, OPN3, CAPNS1, KMO, PHF10, FANK1, TAX1BP3, BCAP29, HARS1, MRM3, C1orf162, STUB1, MYBPC2, PDAP1, CPSF1, TIMM22, KIF2B, MANF, TCP1, NUDT5, GLOD4, DCAF1, SUPT7L, KCNK4, WDR55, PIGG, GOLT1B, STXBP4, DOK4, POFUT3, ARPC4, RAD54L2, NPRL2, TRMT112, SNRPA, ATP6V1E2, CTDSPL2, WDR77, PRDX5, ACAP3, SLC1A4, CCDC102A, EXOC8, ACAT2, POLR2C, SLC39A4, PDE6B, RPF1, DBF4, TMEM161A, TATDN1, ATP5PB, ADCK5, CCDC78, IFT20, SDF2L1, NPC1, UQCC3, OVGP1, SLCO1A2, WTAP, SDHD, COQ9, BORA, PPIL2, NME7, TIMM8B, GEMIN4, COQ8B, RIOK3, WDR24, HELQ, CRIPT, DPT, PIGB, TTI2, GLT8D1, WDR27, FSAF1, JOSD2, POLDIP2, DNASE2B, FH, PRUNE1, MSH6, CD2BP2, ITPKC, MINDY1, DIS3, CERS2, PBRM1, PTCD1, DHX32, INTS11, B2M, INTS5, CTNS, EMC6, MRPL27, ANXA9, ACTR2, RAB27A, TTLL3, COX11, PLA2G4B, DQX1, POSTN, COG1, NLK, CTHRC1, DYNLT2, TOM1L1, KCNK12, TRIM67, SHMT1, COASY, DNAAF4, WDR62, DHTKD1, GCFC2, EIF2AK1, RIMS2, RAB2B, ZNF141, SPTBN5, CPTP, PIGF, MRPS7, PIH1D2, ERCC5, ANKRD26, HAGHL, MRPS18C, RECQL, SSTR2, ABI1, VCF1, ATP1B1, TADA3, RHBDL1, RNF122, DND1

Column: oncotarget-06-42197-s003.xlsx-S4A-Unnamed_15
Caption: by at least one high-quality Affymetrix U133A&B probe set presented in the USAGP database (**Supplementary file 1: Table S1A**)
Genes (286): NKAPD1, METRN, WDR62, TMEM161A, RAD54L2, SALL2, SSB, PDE6B, RAB2B, ABI1, UBXN1, CCDC102A, POSTN, SUPT20H, MSH6, BUD31, SEMA4F, MRM3, NEK4, ZNF721, GEMIN4, C1orf162, ANKRD29, PIGB, NUP85, FSAF1, NUDT5, ARPC4, PBRM1, MRPL27, ESRRA, ARRDC1, EXOSC8, PUSL1, GLOD4, DQX1, DHTKD1, RER1, UQCC3, EVA1A, CTDSPL2, ERCC5, SLC25A19, MZT1, ZNF141, SLC4A1AP, DCAF1, POLDIP2, MANF, POLR2I, SHPK, NR2C2AP, KMO, CCNE2, DBF4, RIOK3, TMEM40, PEX10, DNAAF4, LAT, WDR24, BOLA2, PLCH2, KRT27, CTNS, RIMS2, DYNLT2, ATP5PB, PRKAR2B, INTS11, PIGG, MYBPC2, NCAN, CPSF1, FOXN2, TAX1BP3, MAPKBP1, IFT20, SLC52A2, PHF10, ITPKC, AUP1, BORA, JOSD2, HTRA2, TOP3A, GRB2, CPSF4, NLK, TTI2, PRUNE1, METTL5, LRRTM4, EMC6, ANKRD26, KCNK12, RBM15B, GCFC2, SPCS1, BIVM, RHBDL1, SLX1A, IK, CDC123, ALG5, MORN1, HARS1, COQ8B, FGD5, HPGD, CCPG1, METTL3, TP53INP1, INTS5, WDR27, CPTP, SLC39A4, MLX, MRPS18C, YPEL1, ZMYND10, ZMYND19, SLC25A32, POFUT3, WTAP, INTS8, ACAT2, DIS3, OPN3, ACTR2, FBXO11, ANXA9, CAPNS1, BCAP29, KCNK4, PDAP1, COASY, OVGP1, ACTMAP, COG5, RMC1, NME7, APBB1IP, SLC25A40, DCAF13, BCCIP, MRPL19, USP42, TYW2, SSX2IP, TSEN54, PMS2, C6orf120, MINDY1, PNLDC1, RPF1, RHOQ, PSMC3IP, EMC10, CAMK1, MRPS7, RAB1A, TOX4, RAF1, TCP1, GLT8D1, ATP1B1, TRMT112, ATP6V1E2, SDF2L1, UBR3, TMEM94, TADA3, TATDN1, RNF122, CEP68, MKRN2, TIMM22, DNASE2B, CDC42EP4, TNFAIP1, DND1, GNG5, GARIN5A, AIMP2, RBSN, SEBOX, SUPT7L, ACAP3, ADAM22, WDR77, MIF4GD, TRIM67, NPC1, DPY19L4, SPG11, SHMT1, EHMT1, VMA12, LRRC59, CTHRC1, NPRL2, EIF3J, SDHD, ABRAXAS1, MAK16, ADCK5, PLA2G4B, KRT12, HELQ, FBXO8, CD2BP2, ZNF512, SLC1A4, COG1, KRT10, TTLL3, COX11, STUB1, UROS, PYROXD1, CASKIN2, ACSF2, SMCR8, CEP44, EXOC8, RECQL, COQ9, HAGHL, RNF139, DUS4L, KLF5, TMEM97, PTCD1, MRPS25, PRDX5, CCDC78, MRPL33, SNRPA, CYB561D2, CRIPT, RUNDC3B, PDSS1, TEX30, TIMM8B, KLHL23, VCF1, LYRM9, FH, ANTKMT, TBCB, TOM1L1, EHD4, CAMK1D, CERS2, WDR55, RFXANK, BLZF1, DPT, RAB27A, POLR2C, POGLUT2, TSEN2, DOK4, GOLT1B, FANK1, EME1, SSTR2, SLCO1A2, JMJD8, PPIL2, NDUFB9, MAPK1, NR2C2, STXBP4, EIF2AK1, WDR64, KIF2B, GNPAT, RETREG3, DHX32, SPTBN5, B2M, PIGF, TMEM115, PIH1D2
